Paper: PMC6265295
Gene lists read by software from the paper's tables and supplementary files (Rummagene). Names were converted to human gene symbols, whatever the organism studied; row order is not kept.

Column: 41467_2018_7339_MOESM5_ESM.xlsx-Downregulated_by_p53R273H-id
Caption: intercellular transfer of mutp53’s migratory gain-of-function. SILAC-based proteomics allowed comparison of exosomes purified from H**1**  Supplementary Data 2
Genes (467): ABI3, ACAN, ACSL6, ACSM6, ADAMTS16, ADAMTS2, ADCY4, ADGRD1, ADH1B, AIF1, ALDOC, ALPL, AMER2, ANKRD34B, ANKRD65, ANO2, ANO9, AOC1, APOA1, APOF, AQP1, AQP3, ARHGEF6, ARL13A, ART5, ASIC4, ATP1B4, ATXN3L, AXDND1, B3GNT7, B4GALNT2, B4GALNT3, BEND2, BGN, BHMT, BMP3, BMPER, BNIPL, BST1, C9, CABP1, CABP4, CALB1, CALCR, CALML6, CAMK1G, CAMK2A, CAPN8, CASQ2, CATSPERG, CBFA2T3, CCBE1, CCDC170, CCDC192, CCDC198, CCDC38, CCDC60, CCER1, CCND2, CCNP, CD28, CD34, CD38, CD6, CD8A, CDC20B, CDC50B, CDH18, CDH6, CDHR5, CDK15, CFAP107, CFI, CHCT1, CHIT1, CHRDL1, CHRM5, CHRNA2, CHST9, CKMT2, CLDN24, CLEC17A, CLEC20A, CLIC5, CMKLR2, CNGB1, CNN1, CNTFR, CNTNAP2, COL10A1, COL13A1, COL1A2, COL4A4, COL5A1, COX6A2, CPT1C, CR2, CREB3L1, CREG2, CSTL1, CTNND2, CTXN2, CXCL8, CYB5R2, CYP1A2, CYP26A1, CYP46A1, DCLK3, DCST2, DEUP1, DHDH, DHX58, DLX3, DMGDH, DMKN, DNAI3, DNAI7, DOCK11, DOCK2, DQX1, DSC1, DYNAP, ECSCR, EDIL3, EFCAB3, EMCN, ENOX1, ENTREP1, EPCAM, EPX, ERBB4, EVA1A, EVI2B, EXOC3L4, F2RL3, FAM135B, FAM163A, FAT2, FBLL1, FBXL22, FCER1G, FCRLA, FES, FGF13, FHAD1, FILIP1, FLG2, FLT1, FOXB2, FRMD4B, FST, FUT3, GABRA1, GABRB1, GABRB2, GALNTL5, GAS7, GBX1, GCM1, GCNT7, GDF15, GDNF, GDPD5, GGT6, GGTLC1, GHRL, GJD2, GK2, GLRA1, GNRH2, GOLT1A, GP6, GPBAR1, GPD1, GPR173, GPR37L1, GPRIN2, GPX1, GPX2, GRAP2, GREM1, GRIK2, GRM3, GRM7, GSDMD, GTF2A1L, H1-5, HBZ, HCK, HCN4, HCRT, HHIP, HLA-DMB, HMX3, HPD, HSD17B13, HTR3B, HTRA4, IGDCC4, IGSF9, IL18, IL21R, IL27, IL33, IL33R, IL37, IMPG2, IRAG1, IRF6, IRX1, ISLR2, ITGAX, ITGB2, ITIH4, JAKMIP3, KCNJ5, KCNJ6, KCNS2, KDR, KEL, KLF17, KLHL35, KLK10, KLRC4, KRT81, KRT86, LAPTM5, LBH, LCP1, LDB2, LGALS4, LGSN, LHFPL3, LHX9, LINGO1, LIPJ, LMOD3, LORICRIN, LRIT3, LRP2, LRRC32, LRRC43, LRRC4C, LRRC7, LUZP2, LYG2, MAMLD1, MAP2K6, MATN3, MB, MBOAT4, MDGA2, MEGF11, MEGF6, MGAM, MGP, MISP, MLIP, MMP8, MOB3B, MOGAT3, MORN3, MPEG1, MPL, MPV17L, MRGPRX4, MS4A7, MSC, MT3, MTTP, MUCL3, MYADML2, MYH1, MYL10, MYO15A, MYT1, NCKAP5, NDP, NEBL, NECTIN4, NEDD9, NHLH1, NHSL2, NKX2-8, NLGN4X, NOS3, NOXRED1, NRCAM, NRP1, NTM, NXPE2, OLAH, OLFM1, OMP, OR1M1, OR2A14, OR2H1, OR51E2, OR7A10, OSR1, OTOG, P2RY8, P4HTM, PAK3, PAPPA, PAPPA2, PARP15, PCSK5, PDE1A, PDE6G, PDGFRB, PEBP4, PLA2G2C, PLA2G2D, PLA2G7, PLEKHG1, PLEKHG7, PLIN4, PLXNB3, PMEPA1, PNLIPRP1, PODXL, POU2F3, POU4F2, PPFIBP2, PPP4R3C, PRDM14, PRELP, PREX2, PRR27, PSG11, PSG2, PSG3, PTGFRN, PTGIR, PTPN7, PTPRQ, PYCARD, PYHIN1, RAD21L1, RASD1, RASD2, RASGRF1, RBM11, RBMXL2, RBP5, RD3, RFPL1, RHBG, RNF112, RNF144A, RNF222, ROBO2, ROPN1, RTN4RL1, S100Z, SCGB2B2, SCIMP, SCN1B, SCN2A, SDC2, SDK1, SDK2, SDS, SEC14L6, SELENBP1, SEMA5A, SEPTIN12, SERPINA10, SERPINA9, SERPINB2, SERPINF2, SERTM1, SEZ6, SGCA, SHH, SHISA6, SIK1, SIRPG, SLC16A11, SLC23A1, SLC25A34, SLC6A7, SLC8A2, SLIT2, SNAI3, SOCS1, SPAAR, SPARC, SPATA31A1, SPNS3, SPP2, SPTLC3, SSX2, ST8SIA2, STAB2, STAR, STK32A, STXBP5L, SULT1C2, SULT1E1, SULT2A1, SYNE3, SYNPO2, TAC1, TAF7L, TAGLN, TAMALIN, TAS1R1, TAS2R46, TCAP, TCEAL7, TEK, TENM2, TESC, TEX14, TEX38, TGM1, TINAGL1, TLL2, TM6SF2, TMC2, TMED6, TMEM132B, TMEM255A, TMEM31, TMEM71, TMOD2, TMT1A, TNFSF11, TOX, TP63, TPO, TPPP2, TRIM2, TRIM67, TRIM71, TRPM3, TSLP, TSPAN10, TTC36, TTC6, TTLL6, TUBA3D, TUBAL3, TXNDC2, UBA7, UGT1A1, UGT1A10, UMODL1, UNC5C, UPK2, USH2A, VCAM1, VEGFD, VIPR1, VIPR2, VSIG8, WDR72, WNT8B, WSCD2, XAGE3, ZAP70, ZFR2, ZMYND15, ZNF662, ZNF705D

Column: 41467_2018_7339_MOESM5_ESM.xlsx-Downregulated_by_p53R273H-symbol; 41467_2018_7339_MOESM5_ESM.xlsx-Downregulated_by_p53R273H-symbol_1
Caption: intercellular transfer of mutp53’s migratory gain-of-function. SILAC-based proteomics allowed comparison of exosomes purified from H**1**  Supplementary Data 2
Genes (475): ABI3, ACAN, ACSL6, ACSM6, ADAMTS16, ADAMTS2, ADCY4, ADGRD1, ADH1B, AIF1, ALDOC, ALPL, AMER2, ANKRD34B, ANKRD65, ANO2, ANO9, ANXA8, ANXA8L1, APOA1, APOF, AQP1, AQP3, ARHGEF6, ARL13A, ART5, ASIC4, ATP1B4, ATXN3L, AXDND1, B3GNT7, B4GALNT2, B4GALNT3, BEND2, BGN, BHMT, BMP3, BMPER, BNIPL, BST1, C9, CABP1, CABP4, CALB1, CALCR, CALML6, CAMK1G, CAMK2A, CAPN8, CASQ2, CATSPERG, CBFA2T3, CCBE1, CCDC170, CCDC198, CCDC38, CCDC60, CCER1, CCND2, CCNP, CD28, CD34, CD38, CD6, CD8A, CDC20B, CDC50B, CDH18, CDH6, CDHR5, CDK15, CFAP107, CFI, CHCT1, CHIT1, CHRDL1, CHRM5, CHRNA2, CHST9, CKMT2, CLDN24, CLEC17A, CLEC20A, CLIC5, CMKLR2, CNGB1, CNN1, CNTFR, CNTNAP2, COL10A1, COL13A1, COL1A2, COL4A4, COL5A1, COX6A2, CPT1C, CR2, CREB3L1, CREG2, CSTL1, CTNND2, CTXN2, CXCL8, CYB5R2, CYP1A2, CYP26A1, CYP46A1, DCLK3, DCST2, DEUP1, DHDH, DHX58, DLX3, DMGDH, DMKN, DNAI3, DNAI7, DOCK11, DOCK2, DQX1, DSC1, DYNAP, ECSCR, EDIL3, EFCAB3, EMCN, ENOX1, ENTREP1, EPCAM, EPX, ERBB4, EVA1A, EVI2B, EXOC3L2, EXOC3L4, F2RL3, FAM135B, FAM163A, FAT2, FBLL1, FBXL22, FCER1G, FCRLA, FES, FGF13, FHAD1, FILIP1, FLG2, FLT1, FOXB2, FRMD4B, FST, FUT3, GABRA1, GABRB1, GABRB2, GALNTL5, GAS7, GBX1, GCM1, GCNT7, GDF15, GDNF, GDPD5, GGT6, GGTLC1, GHRL, GJD2, GK2, GLRA1, GNRH2, GOLT1A, GP6, GPBAR1, GPD1, GPR173, GPR37L1, GPRIN2, GPX1, GPX2, GRAP2, GREM1, GRIK2, GRM3, GSDMD, GTF2A1L, H1-5, HBZ, HCK, HCN4, HCRT, HHIP, HLA-DMB, HMX3, HNF1B, HPD, HSD17B13, HTR3B, HTRA4, IGDCC4, IGSF9, IL18, IL21R, IL27, IL33, IL33R, IL37, IMPG2, IRAG1, IRF6, IRX1, ISLR2, ITGAX, ITGB2, ITIH4, JAKMIP3, KCNJ5, KCNJ6, KCNS2, KDR, KEL, KLF17, KLHL35, KLK10, KLRC4, KLRK1, KRT81, KRT86, LAPTM5, LBH, LCP1, LDB2, LGALS4, LGSN, LHFPL3, LHX9, LINGO1, LIPJ, LMOD3, LOC102724197, LRIT3, LRP2, LRRC32, LRRC43, LRRC4C, LRRC7, LUZP2, LYG2, MAMLD1, MAP2K6, MATN3, MB, MBOAT4, MDGA2, MEGF11, MEGF6, MGAM, MGP, MICAL2, MISP, MLIP, MMP8, MOB3B, MOGAT3, MORN3, MPEG1, MPL, MPV17L, MRGPRX4, MS4A7, MSC, MSMB, MT3, MTTP, MUCL3, MYADML2, MYH1, MYL10, MYO15A, MYT1, NCKAP5, NDP, NEBL, NECTIN4, NEDD9, NHLH1, NHSL2, NKX2-8, NLGN4X, NOS3, NOX5, NOXRED1, NRCAM, NRP1, NTM, NXPE2, OLAH, OLFM1, OMP, OR1M1, OR2A14, OR2H1, OR51E2, OR7A10, OSR1, OTOG, P2RY8, P4HTM, PAK3, PAPPA, PAPPA2, PARP15, PCDH20, PCSK5, PDE1A, PDE6G, PDGFRB, PEBP4, PLA2G2C, PLA2G2D, PLA2G7, PLEKHG1, PLEKHG7, PLIN4, PLXNB3, PMEPA1, PNLIPRP1, PODXL, POU2F3, POU4F2, PPFIBP2, PPP4R3C, PRDM14, PRELP, PREX2, PRR27, PSG11, PSG2, PSG3, PTGFRN, PTGIR, PTPN7, PTPRQ, PYCARD, PYHIN1, RAD21L1, RASD1, RASD2, RASGRF1, RBM11, RBMXL2, RBP3, RBP5, RD3, RFPL1, RHBG, RHEX, RNF112, RNF144A, RNF222, ROBO2, ROPN1, RTN4RL1, S100Z, SCGB2B2, SCIMP, SCN1B, SCN2A, SDC2, SDK1, SDK2, SDS, SEC14L6, SELENBP1, SEMA5A, SEPTIN12, SERPINA10, SERPINA9, SERPINB2, SERPINF2, SERTM1, SEZ6, SGCA, SHH, SHISA6, SIK1, SIRPG, SLC16A11, SLC23A1, SLC25A34, SLC6A14, SLC6A7, SLC8A2, SLIT2, SNAI3, SOCS1, SPARC, SPATA31A1, SPATA31A3, SPATA31A5, SPATA31A7, SPNS3, SPP2, SPTLC3, ST8SIA2, STAB2, STAR, STK32A, STXBP5L, SULT1C2, SULT1E1, SULT2A1, SYNE3, SYNPO2, TAC1, TAF7L, TAGLN, TAMALIN, TAS1R1, TAS2R46, TCAP, TCEAL7, TEK, TENM2, TESC, TEX14, TEX38, TGM1, TINAGL1, TLL2, TM6SF2, TMC2, TMED6, TMEM132B, TMEM255A, TMEM31, TMEM71, TMOD2, TMT1A, TNFSF11, TOX, TP63, TPO, TPPP2, TRIM2, TRIM67, TRIM71, TRPM3, TSLP, TSPAN10, TTC36, TTLL6, TUBAL3, TXNDC2, UGT1A1, UGT1A10, UMODL1, UNC5C, UPK2, USH2A, VCAM1, VEGFD, VIPR1, VIPR2, VSIG8, VTN, WDR72, WNT8B, WSCD2, XAGE3, ZAP70, ZFR2, ZMYND15, ZNF662, ZNF705D

Column: 41467_2018_7339_MOESM5_ESM.xlsx-Upregulated_by_p53R273H-id
Caption: intercellular transfer of mutp53’s migratory gain-of-function. SILAC-based proteomics allowed comparison of exosomes purified from H**1**  Supplementary Data 2
Genes (504): A4GNT, ACOT6, ACOXL, ACP4, ACTL8, ADAMTS5, ADAMTS7, ADAMTS8, ADAP2, ADCY1, ADCY5, ADIRF, ADRA1A, ADRA1D, AFAP1L2, AGBL4, AGMO, AIRE, AKR1D1, ALOX12B, ANGPT4, ANKK1, ANKRD55, ANKRD63, ANXA13, APOA2, APOBEC2, APOBEC3A, APOBEC3B, ARHGAP20, ARHGAP25, ARHGAP28, ARHGAP9, ARHGDIG, ARHGEF33, ARHGEF37, ARHGEF4, ARL5C, ARNT2, ARR3, ARRDC5, ARSF, ATP8B4, B3GNT3, BEGAIN, BMERB1, BOLL, BRINP3, BSND, BSPRY, BTG4, C10orf67, C11orf16, C11orf86, C16orf54, C16orf89, C19orf18, C19orf81, C1orf162, C2orf66, C3, C5AR1, C8orf34, C8orf48, C9orf50, CA12, CACNA1D, CACNA2D2, CADPS, CALCRL, CALHM1, CALHM6, CAMK2N1, CAPN11, CAPN13, CARD6, CASP1, CASQ1, CCDC102B, CCDC116, CCDC154, CCDC160, CCDC184, CCDC188, CCL2, CCT6B, CD109, CD69, CD74, CD79A, CDC42BPG, CDH22, CDH5, CDH8, CDHR3, CDK18, CDKL4, CDX2, CECR2, CELF2, CERS4, CFAP77, CFP, CHODL, CHRD, CHRM4, CHRNB4, CHRNG, CIDEA, CIMAP1B, CIMAP3, CIMIP5, CIROZ, CKM, CLDN5, CLEC18B, CLEC18C, CLEC1A, CLXN, COBL, COL20A1, COL9A2, CPA6, CPAMD8, CPB2, CR1, CRIP3, CRTAM, CRYBB3, CSF2RA, CSHL1, CST1, CST5, CXADR, CXCR6, CYP3A4, CYP7A1, DAAM2, DACT2, DACT3, DCD, DCT, DENND1C, DHRS3, DLEU7, DMBX1, DNAI1, DPP6, DPYSL4, DUOX1, DUSP4, EBF4, ELOVL3, EMID1, EMP2, EMX2, EN1, ENDOU, ENPP3, ENTPD3, EPHX2, EPO, EPSTI1, ERMN, ERVW-1, ESRRB, EVA1C, EVX2, FAAH2, FAM133A, FAM178B, FAM180B, FAM186A, FAM20A, FAM3B, FANK1, FBXO24, FCHO1, FCN3, FCRL1, FFAR4, FGF18, FGF22, FOXA3, FOXJ1, FOXL2, FOXL2NB, FSCN2, FSTL4, FUT2, GALNT8, GCG, GFRAL, GIMAP2, GIPR, GJB2, GJD4, GKN1, GLI2, GLP1R, GLRA2, GNRHR, GPR35, GPR78, GPR85, GREB1, GRM1, GRM4, H2BC26, H3C13, HAVCR1, HBA2, HEPACAM, HEPACAM2, HGFAC, HHIPL1, HKDC1, HLA-DPA1, HMCN2, HP, HTRA3, IBSP, IFI16, IGLL1, IGSF23, IL1A, INKA1, INPP5J, INSYN1, IPCEF1, IRX2, IRX3, IRX4, IRX6, ITGBL1, JPH2, KAZN, KCNA4, KCNA6, KCNH7, KCNJ12, KCNK15, KCNK5, KCNN2, KCNQ3, KCNT1, KLHL32, KLHL41, KLRC2, KLRC3, KRT13, KRT5, KRT73, KRTAP4-7, LCN12, LCN15, LDHAL6B, LDLRAD4, LEP, LGI4, LILRA5, LIX1, LMO3, LMOD1, LMTK3, LONRF2, LRP1B, LRRC10B, LRRC2, LRRC4B, LRRN2, LRTM3, LST1, LTF, LY96, LYZ, MAGEB17, MAP10, MARCHF10, MASP1, MATK, MEOX2, MGST2, MIXL1, MLPH, MMP10, MMP20, MRLN, MSH4, MST1R, MUC12, MUC19, MUC5B, MYH8, MYL11, MYO1H, MZB1, NAA11, NAALADL1, NAALADL2, NANOGNB, NAT16, NCCRP1, NCF1, NKAIN2, NKD1, NKX2-1, NKX6-3, NLRP8, NMBR, NOTUM, NPAS4, NPR1, NPW, NPY4R, NRXN3, NTNG2, NUPR1, NUPR2, NWD1, OLIG2, OPRM1, OR1F1, OR2A25, OR2L13, OR3A1, OR3A3, OSCAR, OTOP1, OTOS, P2RX7, P2RY6, PABPC1L2A, PAEP, PAX2, PCDH1, PCYT1B, PDE10A, PDIA2, PDLIM4, PDX1, PEAK3, PHETA2, PHKG1, PHOX2A, PIK3R5, PINLYP, PLB1, PLEKHA7, PNMA3, PNMT, POTEB, POTEB2, POTED, POU3F1, PPP1R36, PPP2R2C, PRCD, PRDM6, PRDM7, PRKCB, PRKCG, PRR29, PRR5-ARHGAP8, PRRG2, PRRG3, PRRT4, PRSS54, PSG4, PSG7, PSG9, PTGDS, PTGES, PTGS1, PTPN20, PTPRM, PTPRN, QRFPR, RAB33A, RAB3C, RAB42, RAP1GAP, RASIP1, REDIC1, RENBP, RGS11, RHOH, RLN1, RSPO3, RTN4RL2, S100A5, S100A6, S100P, SACK1C, SBSPON, SCART1, SEMA3G, SEPTIN4, SERINC2, SERPINB5, SFN, SGK2, SGPP2, SGSM1, SH2D3A, SHANK2, SHBG, SHROOM2, SIGLEC14, SIGLEC8, SIRPB2, SLA, SLC12A1, SLC22A2, SLC22A9, SLC29A3, SLC2A10, SLC32A1, SLC37A1, SLC39A5, SLC44A4, SLC45A1, SLC4A10, SLC52A3, SLC5A8, SLC5A9, SLC7A10, SLCO1B1, SLCO1B3, SLCO3A1, SMCO1, SMCO3, SMIM10L2A, SMIM10L2B, SNCA, SNCB, SNTG1, SORCS2, SOX10, SOX11, SOX18, SOX8, SPATA45, SPDYE4, SPINT1, SPMIP6, SPMIP8, SPTBN5, SRGN, SSUH2, SSX5, ST18, ST3GAL1, SULF1, SULT2B1, SUSD3, SYCE3, SYNGR4, SYT8, SYTL5, TAGAP, TAS2R20, TAS2R43, TBX1, TEDDM1, TENT5D, TIGIT, TLX3, TMC1, TMCO2, TMEM106A, TMEM121, TMEM156, TMEM171, TMEM238, TMEM45B, TMIE, TMPRSS5, TMPRSS6, TNFRSF13B, TNNC1, TOX3, TP53, TPSG1, TRIM43, TRIM72, UGT3A2, UNC5B, UPK1A, VN1R2, VWA3B, WFDC10B, WNT16, WNT7A, ZBTB20, ZBTB32, ZDHHC11B, ZDHHC19, ZIC3, ZNF311, ZNF366, ZNF385D, ZNF501, ZSCAN4

Column: 41467_2018_7339_MOESM5_ESM.xlsx-Upregulated_by_p53R273H-symbol; 41467_2018_7339_MOESM5_ESM.xlsx-Upregulated_by_p53R273H-symbol_1
Caption: intercellular transfer of mutp53’s migratory gain-of-function. SILAC-based proteomics allowed comparison of exosomes purified from H**1**  Supplementary Data 2
Genes (495): A4GNT, ACOT6, ACOXL, ACP4, ACTL10, ACTL8, ADAMTS5, ADAMTS8, ADAP2, ADCY1, ADCY5, ADIRF, ADRA1A, ADRA1D, AFAP1L2, AGBL4, AGMO, AIRE, AKR1D1, ALOX12B, ANGPT4, ANKK1, ANKRD55, ANKRD63, ANXA13, APOA2, APOBEC2, APOBEC3B, ARHGAP20, ARHGAP25, ARHGAP28, ARHGAP9, ARHGDIG, ARHGEF33, ARHGEF37, ARHGEF4, ARL5C, ARNT2, ARR3, ARRDC5, ARSF, ATP8B4, B3GNT3, BAGE4, BEGAIN, BHLHE40, BMERB1, BOLL, BRINP3, BSND, BSPRY, BTG4, C10orf67, C11orf16, C11orf86, C16orf54, C16orf89, C19orf18, C19orf81, C1orf162, C2orf66, C3, C5AR1, C8orf34, C8orf48, C9orf50, CA12, CACNA1D, CACNA2D2, CADPS, CALCRL, CALHM1, CALHM6, CAMK2N1, CAPN11, CAPN13, CARD6, CASP1, CASQ1, CCDC102B, CCDC116, CCDC154, CCDC160, CCDC184, CCL2, CCT6B, CD109, CD69, CD74, CD79A, CDC42BPG, CDH22, CDH5, CDH8, CDHR3, CDK18, CDKL4, CDX2, CECR2, CELF2, CERS4, CFAP77, CFP, CHODL, CHRD, CHRM4, CHRNB4, CHRNG, CIDEA, CIMAP1B, CIMAP3, CIMIP5, CIROZ, CKM, CLDN5, CLEC18B, CLEC18C, CLEC1A, CLXN, COBL, COL20A1, COL9A2, CPA6, CPAMD8, CPB2, CR1, CRIP3, CRTAM, CRYBB3, CSF2RA, CSHL1, CST1, CST5, CXADR, CXCR6, CYP3A4, CYP7A1, DAAM2, DACT2, DACT3, DCD, DCT, DENND1C, DHRS3, DLEU7, DMBX1, DNAI1, DPP6, DPYSL4, DUOX1, DUSP4, EBF4, ELOVL3, EMID1, EMP2, EMX2, EN1, ENDOU, ENPP3, ENTPD3, EPHX2, EPO, EPSTI1, ERMN, ERVW-1, ESRRB, EVA1C, EVX2, FAAH2, FAM133A, FAM178B, FAM180B, FAM186A, FAM20A, FAM3B, FANK1, FBXO24, FCHO1, FCN3, FCRL1, FFAR4, FGF18, FGF22, FOXA3, FOXJ1, FOXL2, FOXL2NB, FSCN2, FSTL4, FUT2, GALNT8, GCG, GFRAL, GIMAP2, GIPR, GJB2, GJD4, GKN1, GLI2, GLP1R, GLRA2, GNRHR, GPR35, GPR78, GPR85, GREB1, GRM1, GRM4, H2BC26, HAVCR1, HEPACAM2, HGFAC, HHIPL1, HKDC1, HLA-DPA1, HP, HTRA3, IBSP, IFI16, IGLL1, IGSF23, IL1A, INKA1, INPP5J, INSYN1, IPCEF1, IRX2, IRX3, IRX4, IRX6, ITGBL1, JPH2, KAZN, KCNA4, KCNA6, KCNH7, KCNK15, KCNK5, KCNN2, KCNQ3, KCNT1, KLHL32, KLHL41, KLRC2, KLRC3, KRT13, KRT5, KRT73, KRTAP4-7, LCN12, LCN15, LDHAL6B, LDLRAD4, LEP, LGI4, LILRA5, LIX1, LMO3, LMOD1, LMTK3, LONRF2, LRP1B, LRRC10B, LRRC2, LRRC4B, LRRN2, LRTM3, LST1, LTF, LY96, LYPD4, LYZ, MAGEB17, MAP10, MARCHF10, MASP1, MATK, MEOX2, MGST2, MIXL1, MLPH, MMP10, MMP20, MRC1, MSH4, MST1R, MUC12, MUC19, MUC5B, MYH8, MYL11, MYO1H, MZB1, NAA11, NAALADL1, NAALADL2, NANOGNB, NAT16, NCCRP1, NCF1, NKAIN2, NKD1, NKX2-1, NKX6-3, NLRP8, NMBR, NOTUM, NPAS4, NPR1, NPW, NRXN3, NTF4, NTNG2, NUPR1, NUPR2, NWD1, OLIG2, OPRM1, OR1F1, OR2A25, OR2L13, OR3A1, OR3A3, OSCAR, OTOP1, OTOS, P2RX7, P2RY6, PAEP, PAX2, PCDH1, PCYT1B, PDE10A, PDIA2, PDLIM4, PDX1, PEAK3, PHETA2, PHKG1, PHOX2A, PIK3R5, PINLYP, PLB1, PLEKHA7, PNMA3, PNMT, POU3F1, PPP1R36, PPP2R2C, PRCD, PRDM6, PRDM7, PRKCB, PRKCG, PRR29, PRRG2, PRRG3, PRRT4, PRSS54, PSG4, PSG7, PSG9, PTGDS, PTGES, PTGS1, PTPRM, PTPRN, QRFPR, RAB33A, RAB3C, RAB42, RAP1GAP, RASIP1, REDIC1, RENBP, RGS11, RHOH, RLN1, RPS4Y2, RSPO3, RTN4RL2, S100A5, S100A6, S100P, SACK1C, SBSPON, SEMA3G, SEPTIN4, SERINC2, SERPINB5, SFN, SGK2, SGPP2, SGSM1, SH2D3A, SHANK2, SHBG, SHROOM2, SIGLEC14, SIGLEC8, SIRPB2, SLA, SLC12A1, SLC22A2, SLC22A9, SLC29A3, SLC2A10, SLC32A1, SLC37A1, SLC39A5, SLC44A4, SLC45A1, SLC4A10, SLC52A3, SLC5A8, SLC5A9, SLC7A10, SLCO1B1, SLCO1B3, SLCO3A1, SMCO1, SMCO3, SNCA, SNCB, SNTG1, SORCS2, SOX10, SOX11, SOX18, SOX8, SPATA45, SPDYE4, SPIB, SPINT1, SPMAP1, SPMIP6, SPMIP8, SPTBN5, SRCIN1, SRGN, SSUH2, SSX5, ST18, ST3GAL1, SULF1, SULT2B1, SUSD3, SYCE3, SYNGR4, SYT8, SYTL5, TAGAP, TAS2R20, TAS2R43, TBX1, TEDDM1, TENT5D, TIGIT, TLX3, TMC1, TMCO2, TMEM106A, TMEM121, TMEM156, TMEM171, TMEM238, TMEM45B, TMIE, TMPRSS5, TMPRSS6, TNFRSF13B, TNNC1, TOX3, TP53, TPSG1, TRIM72, UGT3A2, UNC5B, UPK1A, VN1R2, VWA3B, WFDC10B, WNT16, WNT7A, ZBTB20, ZBTB32, ZBTB8B, ZDHHC11B, ZDHHC19, ZIC3, ZNF311, ZNF366, ZNF385D, ZNF501, ZSCAN4

Column: 41467_2018_7339_MOESM4_ESM.xlsx-Sheet1-Gene_names
Caption: Supplementary Data 1
Genes (390): ABCC1, ACSL4, ACTN1, ACTN4, ADAM10, ADAM17, ADAM9, AFDN, AHCY, AHNAK, AIDA, AKAP12, ALCAM, ALDOA, ANLN, ANO6, ANXA1, ANXA11, ANXA4, ANXA5, ANXA6, ARF4, ARF6, ARHGDIA, ARL6IP1, ATP1A1, ATP1B1, ATP1B3, ATP2B1, ATP2B4, ATP5F1A, AXL, B2M, BAIAP2L1, BSG, CAB39, CACNA2D1, CALD1, CALR, CANX, CAP1, CAPZA1, CASK, CCN1, CCN2, CCT2, CCT3, CCT4, CCT5, CCT6A, CCT7, CCT8, CD151, CD276, CD44, CD46, CD47, CD55, CD59, CD63, CD81, CD82, CD9, CDC42, CDCA3, CDCA8, CDCP1, CDK1, CEP55, CFL1, CFL2, CHMP1A, CHMP1B, CHMP4B, CHMP5, CLDND1, CLIC1, CLIC4, CLTC, CNP, COL18A1, CORO1C, COTL1, CPM, CPNE1, CPNE3, CPNE8, CSE1L, CTNNA1, CTNNB1, CTNND1, CYRIB, CYSTM1, DBN1, DDAH2, DIP2B, DLG1, DNAJA1, DNAJA2, DNAJA4, DNAJC5, DSG2, DSTN, EBF2, ECE1, EEF1B2, EEF1G, EEF2, EFR3A, EGFR, EHD1, EHD4, ENO1, EPHA2, EPHB4, ERBIN, EVA1B, EZR, FABP5, FARP1, FAS, FASN, FERMT2, FKBP4, FLNC, FLOT1, FMNL2, FSCN1, GAPDH, GDI2, GLO1, GNA11, GNA13, GNAI1, GNAI2, GNAI3, GNAQ, GNAS, GNB1, GNB2, GNB4, GNG12, GNG5, GOLGA7, GPI, GPRC5A, GPRIN1, GSTP1, H4C1, HEG1, HPRT1, HSP90AA1, HSP90AB1, HSP90B1, HSPA1A, HSPA4, HSPA5, HSPA8, HSPB1, HSPD1, HSPG2, HSPH1, ICAM1, ILK, IMPDH2, IQGAP1, IQGAP3, IST1, ITGA3, ITGA4, ITGA5, ITGA6, ITGAV, ITGB1, ITGB5, JAK1, KIF23, KIF4A, KPNA2, KPNB1, KRAS, LASP1, LDHA, LDHB, LGALS1, LLGL1, LYN, MAPRE1, MARCKS, MARCKSL1, MAT2A, MATN2, MDH2, MEAK7, MFGE8, MIF, MITD1, MME, MMP14, MPZL1, MSN, MTHFD1, MVB12A, MVP, MYH9, MYL6, MYO1B, MYOF, NACA, NAP1L1, NAPA, NCSTN, NECTIN2, NEDD4L, NHERF1, NIBAN1, NIBAN2, NOTCH2, NPM1, NRAS, NT5E, NUDC, PACSIN3, PAFAH1B1, PAICS, PARK7, PCBP1, PCNA, PDCD10, PDCD5, PDCD6, PDCD6IP, PEBP1, PFN1, PGAM1, PGD, PGK1, PI4KA, PIP5K1A, PKP2, PLAU, PLAUR, PLCB4, PLS3, PLSCR1, PLXNA1, PLXNB2, PODXL, PPA1, PPIA, PPP1CC, PRDX1, PRDX6, PRKAA1, PSMC1, PSMD2, PTGES3, PTK7, PTPRF, PTTG1IP, PVR, RAB10, RAB13, RAB14, RAB18, RAB1A, RAB22A, RAB23, RAB35, RAB5B, RAB6A, RAB7A, RAB8A, RACGAP1, RACK1, RALA, RALB, RAN, RAP1B, RAP2B, RDX, RELL1, RFTN1, RGS20, RHEB, RHOA, RHOC, RHOG, RNH1, RP2, RPL13, RPL13A, RPL15, RPL18, RPL24, RPL3, RPL4, RPL8, RPLP2, RPS11, RPS2, RPS23, RPS28, RPS3A, RPS4X, RPS6, RPS9, RRAS, RRAS2, RTN4, S100A11, S100A13, SCARB1, SCRIB, SDC4, SDCBP, SERINC1, SERINC3, SERPINE1, SH3GL1, SLC16A1, SLC16A2, SLC19A1, SLC1A4, SLC1A5, SLC20A1, SLC26A2, SLC29A1, SLC2A1, SLC30A1, SLC38A1, SLC38A2, SLC39A10, SLC39A14, SLC39A6, SLC44A1, SLC4A7, SLC5A6, SLC7A1, SLC7A5, SNAP23, SRGAP2, SRI, STIP1, STMN1, STOM, STX4, STXBP1, STXBP3, TAGLN2, TALDO1, TCP1, TFRC, TGM2, TJP1, TLN1, TM4SF1, TNFRSF10A, TPI1, TPM4, TPT1, TSG101, TSPAN4, TTYH3, TWF1, TXNDC17, UAP1, UCHL1, USP14, UTRN, VASP, VCL, VCP, VIM, VPS28, VPS35, VPS4A, VPS4B, VTA1, WDR1, YBX1, YES1, YWHAB, YWHAE, YWHAG, YWHAH, YWHAQ, YWHAZ, ZC3HAV1, ZDHHC5
